Gene lists read by software from the paper's tables and supplementary files (Rummagene). Names were converted to human gene symbols, whatever the organism studied; row order is not kept.

Genes (9): CD4 TIGIT CD8A PTPRC CD28 CD19 CTLA4 HAVCR2 CD69
Column: 12916_2024_3389_MOESM1_ESM.docx-0-Marker

Genes (11): CD47 IL6 CD33 MRC1 CD86 CD19 IL10 PTPRC VEGFA VTCN1 CD68
Column: 12916_2024_3389_MOESM1_ESM.docx-1-Marker

Paper: PMC11040894
